Paper: PMC4546578
Gene lists read by software from the paper's tables and supplementary files (Rummagene). Names were converted to human gene symbols, whatever the organism studied; row order is not kept.

Column: pone.0135958.s004.docx-0-2_log_fold_upregulated_genes_in_microarray_of_DLD-1_cells_under_microgravity_3
Caption: complete list of highly deregulated genes among both cell lines is provided in S2, **S3**  > 2 log fold upregulated genes in microarray of DLD-1 cells under microgravity.(DOCX)  Click here for additional data file
Genes (174): ABHD5, AQP11, ARL14, ARRDC3, ARRDC4, ATF3, ATP6V0D2, AZI2, BARX2, BCL2L11, BHLHE40, BHLHE41, BRD2, BROX, C21orf91, C6orf52, CBFB, CCDC126, CCSAP, CDC14B, CDKN2B, CEBPG, CEP63, CFAP53, CHD2, CHM, CHMP4C, CHST3, CILK1, CLEC2B, CPEB2, CPEB4, CSRNP1, CWF19L2, DDIT3, DIDO1, DIPK2A, DIRAS2, DLL1, DLX2, DNAJB9, DNAJC24, DNAJC3, EGLN1, EIF4E, EIF5, ENPP4, ENTREP1, ESF1, FAM168B, FBXO32, FEM1B, FGFR1OP2, FNDC5, FOSL2, GADD45G, GNA13, GNG2, GPATCH11, GPRC5C, H1-2, H2AC7, H2BC12, H2BC5, HBEGF, HBS1L, HES1, HIPK3, HMOX1, HOXC6, HSPA4L, HSPA6, IDS, IGFBP3, IL1R1, INSL4, IRS2, IRX5, ITPR1, JUN, KHDRBS3, KIF27, KLHL11, LAMP2, LATS1, MAF, MEF2A, MEX3B, MEX3C, MFAP3, MGARP, MIER1, MMP1, MMP13, MOB1B, MYCL, NAIF1, NDFIP1, NOCT, NR4A3, NRIP1, NUFIP2, PCDH1, PCF11, PER2, PLEKHF2, PPP3R1, PRSS1, PTP4A1, RAB27B, RAET1L, RCL1, RGS16, RGS3, RIOK3, RNF145, RNF38, RRM2B, RYBP, SACK1B, SAP30, SERPINB8, SERTAD1, SGK1, SGMS2, SH3BGRL2, SIAH2, SIK1, SIPA1L2, SLC2A1, SLC35G1, SLC3A2, SLC51B, SLC7A11, SLC9A2, SLF2, SNX18, SOCS1, SPECC1, SPINK1, SPRR2D, SREK1IP1, STK32A, STX11, STXBP5, TADA2B, TAF13, TBC1D1, TFAP2A, THAP2, TMEM167B, TMEM170A, TPST1, TRAM1, TRPS1, UBE2J1, UBL3, ULBP1, UPP1, VPS37D, WASL, WRAP53, ZBTB21, ZBTB6, ZC2HC1A, ZFX, ZFY, ZNF292, ZNF425, ZNF503, ZNF644, ZSCAN29, ZSWIM3, ZXDB

Column: pone.0135958.s003.docx-0-2_log_fold_down_regulated_genes_in_microarray_of_DLD-1_cells_under_microgravity_3
Caption: A complete list of highly deregulated genes among both cell lines is provided in **S2**  > 2 log fold down regulated genes in microarray of DLD-1 cells under microgravity.(DOCX)  Click here for additional data file
Genes (214): ABHD11, ACAD9, ADRB1, AFG2A, AGPS, ANK3, ANKRD22, ANLN, ARHGAP11A, ARHGEF39, ASF1B, ASPM, ATAD2, ATAD5, ATPSCKMT, AURKB, BDH1, BIRC5, BLM, BRCA1, BUB1, BUB1B, C18orf54, C4orf46, CADPS, CAMK2D, CBX5, CCDC183, CCNA2, CCNF, CD24, CDC45, CDC6, CDC7, CDCA2, CDCA7, CDK1, CENPA, CENPE, CENPI, CENPM, CENPO, CEP55, CEP72, CHEK1, CHRNA1, CHTF18, CIP2A, CKAP2, CKAP2L, CLDN2, CLSPN, CORO1A, CSTF3, CTPS1, CXCL5, DDIAS, DEPDC1, DEPDC1B, DEPDC4, DHFR, DIAPH3, DIDO1, DLGAP5, DNMT1, DSN1, DTL, DUT, E2F7, E2F8, EMG1, ERCC6L, ESCO2, ESPL1, EXO1, FANCA, FANCB, FANCD2, FANCI, FIRRM, GINS1, GINS2, GINS4, GNE, GRSF1, GSPT1, HAUS5, HELLS, HJURP, HNRNPD, HOOK3, HOXA13, HPGD, HPSE, INF2, KATNAL1, KIF11, KIF14, KIF20B, KIF23, KIF2C, KIFC1, KIT, KLF12, KNL1, KNTC1, LDAH, LEPR, LGR5, LRP8, MAML2, MCCC2, MCM10, MCM2, MCM3, MCM4, MCM7, MECR, MELK, MIS18BP1, MKI67, MSH2, MSMO1, MTHFD1, MTPAP, MYB, NCAPD3, NCAPG2, NCAPH, NCBP1, NDC1, NEK2, NEMP1, NSD2, NSMCE4A, NUSAP1, OAS3, OLFML3, PARPBP, PCLAF, PCP4, PERP, PFAS, PHGR1, PHLDA1, PIF1, PIMREG, POGLUT3, POLA1, POLA2, POLE2, POLQ, POLR3K, PPP1R9A, PRC1, PRKDC, PROM2, PRSS23, PRTFDC1, RAB26, RAD1, RAD51, RAD51AP1, RAD54L, RCCD1, RFC5, RFX5, RMI2, RNASEH2A, RRM2, RUVBL1, SGO2, SHCBP1, SKA3, SLC39A10, SLC4A7, SLC7A2, SMC2, SORBS1, SPAG5, SPC24, SPC25, SRSF1, SRSF11, STIL, STMN1, STXBP6, TCF19, TEDC2, TIAM1, TICRR, TIMELESS, TK1, TMEM178A, TMPO, TMT1A, TMTC4, TOP2A, TRIM14, TRIM66, TRIOBP, TRIP13, TTF2, TYMS, UBASH3B, UGT8, UHRF1, USP13, WDHD1, WDR76, WDR90, ZGRF1, ZNF367, ZWINT

Column: pone.0135958.s006.docx-0-UPREGULATED_GENES_1
Caption: lines as revealed by microarray analysis. The complete list of genes is provided in **S5 Table**  Microarray analysis reveals commonly deregulated genes under Microgravity in both cell lines.(DOCX)  Click here for additional data file
Genes (98): ACBD7, ADAT2, AK2, AKAP12, ANP32A, ASIC1, ATF3, BAHCC1, BRI3BP, BTNL9, C4orf46, CBX5, CD24, CDCA7L, CDKN1C, CEP128, CORO2A, CPT1A, CR2, CREBBP, CSTF3, CTDSPL, CTSC, CYB5B, DHFR, DNHD1, DUT, EIF4A1, ELAVL1, ENAH, ENSA, FANCL, FAR1, FGFR3, GCSH, GGH, GINS2, GSPT1, GSTA4, HES4, HMGB1, HMGB3, HNRNPDL, HNRNPR, HNRNPU, HSPA4, IFI30, IFRD2, IMPA2, JPH1, KIF26A, MAT2A, MCM2, MCM4, MRPS25, MTPAP, NCOA7, NEURL1B, NFIA, NLN, NREP, NSD2, NT5DC2, PARP1, PCLAF, PHKA1, PLXNA1, PNPT1, POLR3H, PPP2R5E, PROS1, PRTFDC1, PTP4A2, RAB30, RBBP4, RCN2, SEC24A, SLC39A10, SLC6A6, SLF2, SMARCA4, SMC1A, SNRPD1, SRSF1, SRSF11, SRSF2, SRSF3, SRSF5, STK16, SUGP2, SYNCRIP, TTLL12, TUBB, UHRF1, ULBP2, USP46, ZMYND19, ZNRF1

Column: pone.0135958.s006.docx-0-UPREGULATED_GENES_2
Genes (99): ACBD7, ADAT2, AK2, AKAP12, ANP32A, ARRDC3, ASIC1, BAHCC1, BRI3BP, BTNL9, C4orf46, CBX5, CD24, CDCA7L, CDKN1C, CEP128, CORO2A, CPEB4, CPT1A, CR2, CSTF3, CTDSPL, CTSC, CYB5B, DHFR, DNHD1, DUT, EIF4A1, ELAVL1, ENAH, ENSA, ETV5, FANCL, FAR1, FGFR3, GCSH, GGH, GINS2, GSPT1, GSTA4, H2BC5, HES4, HMGB1, HMGB3, HNRNPDL, HNRNPR, HNRNPU, HSPA4, IFI30, IFRD2, IMPA2, JPH1, KIF26A, MAT2A, MCM2, MCM4, MRPS25, MTPAP, NEURL1B, NFIA, NLN, NREP, NSD2, NT5DC2, PARP1, PCLAF, PHKA1, PLXNA1, PNPT1, POLR3H, PPP2R5E, PROS1, PRTFDC1, PTEN, PTP4A2, RBBP4, RCN2, SARNP, SLC39A10, SLC6A6, SMARCA4, SMC1A, SNRNP48, SNRPD1, SRSF1, SRSF11, SRSF2, SRSF3, SRSF5, SUGP2, SYNCRIP, TTLL12, TUBB, UBXN7, UHRF1, USP46, ZMYND19, ZNF571, ZNRF1

Column: pone.0135958.s005.docx-0-2_log_fold_Up_and_down_regulated_genes_in_microarray_of_MOLT-4_cells_under_microgravity_3
Caption: of highly deregulated genes among both cell lines is provided in S2, S3 and **S4**  > 2 log fold Up and down regulated genes in microarray of MOLT-4 cells under microgravity.(DOCX)  Click here for additional data file
Genes (22): AGRN, ARRDC3, B4GALNT4, CD69, DNTT, EGR1, EGR2, EGR4, ETV5, FOS, HES4, JUN, NKAIN4, NR4A1, NR4A3, NSG1, PTPRF, RAG1, RBM8A, RNF125, SCN3B, SGK1

Column: pone.0135958.s002.docx-0-CCNB1
Caption: housekeeping gene, beta-actin and U6 for microRNA gene expression. Primer list is provided in **S1 Table**  List of Primers and antibodies.(DOCX)  Click here for additional data file
Genes (15): CCND1, CCNE1, CDK1, CDK2, CDKN1A, GAPDH, HES1, HEY1, JUNB, KIT, MYC, ROMO1, STAT3, TFRC, THY1
